Gene lists read by software from the paper's tables and supplementary files (Rummagene). Names were converted to human gene symbols, whatever the organism studied; row order is not kept.

Genes (5): BIRC3, CD44, CFLAR, MET, TCEAL1
Column: v1.xml-Table_1-Antigen

Genes (17): CXCL13, CXCL2, CYP1B1, DCN, FCRL5, HBA1, HBB, HNRNPA2B1, JCHAIN, MMP1, PILRB, RBM15, RBM6, RGS1, SFPQ, SYNPO2, ZEB1
Column: v1.xml-Table_4-Up-regulated_genes

Paper: PMC3473142
